Paper: PMC3232096
Source: Rummagene, which extracts columns of genes from supplementary tables. Genes are given as human symbols even where the study used another organism, and not in the table's order.

Column: DARU-19-107.nxml--Batch_Code
Caption: Caleva, UK. The details of the composition of the prepared formulations are given in **table 1**  Different budesonide pellet core formulations prepared by extrusion spheronization methodF1F2F3F4F5F6F7F8F10F11F12F13
Genes (9): ATP5PF F10 F11 F12 F2 F3 F5 F7 F8
